Paper: PMC10803744
Gene lists read by software from the paper's tables and supplementary files (Rummagene). Names were converted to human gene symbols, whatever the organism studied; row order is not kept.

Column: 41598_2024_Article_51702.nxml-Table_1-Gene
Genes (5): NLRC3, NLRC5, NLRX1, NOD1, NOD2
